Gene lists read by software from the paper's tables and supplementary files (Rummagene). Names were converted to human gene symbols, whatever the organism studied; row order is not kept.

Genes (8): RAB1A, TSLIG3B, GRHPR, MTPN, CNPY3, AHR, ECPAS, HSPB1
Column: toxics-11-00189.nxml--Protein
Caption: intervals of 0.05 to calculate the global priorities of the alternatives for each interval. **Table 5**  The fluctuation in the global priority of the alternatives when minor variations are done to the criterion position in Ft (solubility alteration) ranking0.050GTF3C4FAM98BHSPB1RAB1AMTPNKIAA0368GRHPRCNPY3

Paper: PMC9965981
